Paper: PMC10079833 (part 1 of 2)
Source: Rummagene, which extracts columns of genes from supplementary tables. Genes are given as human symbols even where the study used another organism, and not in the table's order.

Column: 41467_2023_37542_MOESM11_ESM.xlsx-Sheet1-Supplementary_Data_10_Significantly_differentially_expressed_genes_identified_in_IGF2BP1-KD_cells_compared_to_control_cells
Caption: IGF2BP1, with a focus on genes that are downregulated upon IGF2BP1 KD (Supplementary Data. **10**)  Supplementary Data 10
Genes (434): MYLK, S100A9, EREG, RIN1, KIF1A, DICER1, MICALL2, HABP2, SPATA17, DNMT3B, TFF1, SPNS2, XRN2, LRRC4B, NCOR2, FAM151A, ZNF664, CHST14, USP18, IER2, PLA2G12B, IPMK, UGT1A1, CD38, ZNF273, PDGFRB, PKLR, TMC8, EXOC3L4, ZG16, DPYSL3, ZC3H12D, NCCRP1, HLA-DPA1, NEIL3, SKP2, MMP11, TINAGL1, RAD23A, RAB11FIP4, SLC6A12, ACVR1C, DRC10, GPRC5A, CDKL5, GC, ARHGAP23, CTXN1, LOXL4, NEFH, MAFF, FAM32A, FKRP, STYXL1, CAPZA2, SAMTOR, VCX3B, KDM1B, GANAB, EPCAM, NOLC1, LIPH, CNEP1R1, PARP10, PLXNC1, CRLF1, CGNL1, C9orf78, DHX37, PHEX, POLR3B, CRISP3, LGR6, TFR2, MED11, SIDT1, PGF, AKAP12, IL1RAP, SLC2A3, VOPP1, SLC30A10, ZBTB12, FAM13C, LIN7C, LONP1, ADAMTS6, EMC6, EIF3F, HMOX1, IGFBP3, BTBD7, MAGEC2, PIWIL2, ARMCX1, ARID3B, H2BC11, PSTPIP2, NEK7, LRIG1, F12, TLE5, CFAP251, FGL1, CUL2, SHB, RTKN2, SLC38A5, ATP2B4, PPM1N, TBC1D9B, NR4A1, SLC5A9, DUSP9, TM4SF1, FOSB, APOL6, GNG11, LYPD6, TNFRSF9, IER3, A4GALT, OSGIN1, SLC17A4, CNGB1, DDC, SARDH, TOR4A, PRKAA1, CUX2, ABCA1, FRAT2, SERINC5, SOAT2, HEG1, IGFBP2, PIK3R5, STRA6, NCOA4, SULF2, OPN3, MAGEB2, NRP2, TBC1D10B, ZEB2, ANKRD46, GPRC5B, TOMM22, CT83, FRS2, AADAC, HDAC11, IFIT2, CLDN14, POLR2D, FOXP4, KIF1C, RSPH1, MCAM, VWA5B2, VCX, SLC16A9, SUSD5, SACK1E, LIFR, DENND2C, H2BC7, HOXC12, IGSF9B, BMP6, FAXDC2, CBX6, OR2I1, GPT, ITIH1, TNPO1, SULT2A1, GDF15, RADX, DGKK, TXNDC12, CRLF2, JAML, S100P, CCND2, SPEG, IL1RN, SULT1C2, VCAM1, FRMD3, H2BC17, H3C12, KRT15, OCLN, NOTUM, OAT, LIAT1, COL4A1, HERC5, NHLRC1, PLSCR4, AKR1B10, CSK, SH2D1B, ARL6IP1, HDGFL2, PROC, TFPI2, MAPK4, NINJ2, MUC5B, CLIP4, STMN1, ALB, KLHL8, RAB8B, PERP, MUC6, ITGB4, COX17, BICD2, IRAG1, SLC26A1, TP53INP1, ADPRHL1, VAT1, F13B, MRPS34, PPP1R9B, MBOAT1, UBE2W, LAPTM5, PIPOX, COLEC11, ADCY5, GPC5, MSX2, CD55, SORL1, STS, ARSL, ZSWIM4, LGI4, LOC124900286, ZNF845, PCK2, C6orf47, CHGB, RAB17, H3C1, PHLDB2, WDR72, ITGAL, MAP2K6, HEPH, DHFR2, NUDC, COL4A2, SART1, OASL, DEPDC1B, DRP2, CRYBG1, CXCL2, APOA5, UBE2D4, PITX3, CPEB3, BCL7B, GNG7, LIPA, SERPIND1, NIBAN1, NTSR1, MAB21L4, H4C3, EYS, S100A6, PLIN4, ALS2CL, SLC22A9, POLD4, PTAR1, PKD2L1, WDCP, DMD, RGS19, EPO, UBD, FAM234B, S100A14, SLC40A1, CCDC9, CCL16, ASPHD1, SECTM1, SCARA5, KIF5C, SLC22A8, ADGRD1, PPP1R14B, ARG1, APOLD1, PIERCE2, HOXC10, TRIM67, CPLX2, PMAIP1, AFAP1L2, SLC1A6, MAT1A, SLC25A18, C1S, APOA1, NR1H4, HBQ1, NEURL3, ANKRD37, PRMT6, IL17RB, CX3CL1, VAV3, TGM3, NPC1L1, VCX3A, PPP1R14A, FRMD4B, CHDH, SFT2D2, LBH, PAFAH1B2, TMC6, ANKRD1, ITGAM, ASB9, IFIT1, NUGGC, CYP17A1, GSTZ1, SGK2, NAV1, MYO10, SETD7, MSI1, MAMSTR, LBP, R3HCC1, GPR137C, KCNF1, SYBU, LTBR, F7, CCDC74A, THBS1, TCIM, SCEL, FSTL1, VAT1L, CCL14, LENG9, COL1A2, KIF9, CA9, ARHGAP29, PTGS2, ZSWIM9, RBP1, HABP4, LEAP2, TUFT1, BDKRB2, ERLN, PGRMC1, SMOX, WEE1, HMGCS2, LMTK3, CORO1A, PRSS23, HIC1, ZBTB7A, GAS7, PTGFRN, KLHL15, KDM2B, MYEOV, MRFAP1, PTGR1, REEP1, NR2F2, AASS, ALDH8A1, HCN2, SYNGR2, SMIM31, SLC23A1, GABRE, ABCA4, IGF2BP1, SLC2A14, MAP1B, HYAL4, TESC, PDZK1, TGFB1, PSMB9, FOXN4, ZMAT3, RGL1, CXCL1, MUC2, GOLGA2, DUSP4, SLC7A7, NELL2, PTK7, ABCC4, CDKN2B, PODXL2, AK4, GCKR, TPM4, AKAP5, NR4A2, TSHZ1, NEB, OGFR, AREG, ANO9, THBD, BAAT, DGCR6, SSTR2, SERPINF2

Column: 41467_2023_37542_MOESM11_ESM.xlsx-Sheet1-Unnamed_5
Caption: IGF2BP1, with a focus on genes that are downregulated upon IGF2BP1 KD (Supplementary Data. **10**)  Supplementary Data 10
Genes (433): ASPHD1, CHGB, OSGIN1, NEFH, KLHL8, ITGAM, FOXP4, EIF3F, MBOAT1, FKRP, TOMM22, LENG9, PTGFRN, ADCY5, DHFR2, LIFR, PIERCE2, SPNS2, PKLR, PTGS2, REEP1, GPT, NEK7, HABP2, HDGFL2, MAP2K6, CNEP1R1, TXNDC12, CXCL2, S100P, SLC2A14, LMTK3, KIF1A, COLEC11, FAXDC2, CDKL5, NR1H4, CAPZA2, UGT1A1, ANKRD46, PCK2, ABCA4, VAT1, TFR2, HBQ1, HEPH, KDM2B, NHLRC1, DICER1, S100A9, PPP1R9B, SH2D1B, EPCAM, NEIL3, TP53INP1, PIWIL2, MUC2, A4GALT, SYBU, KDM1B, FRS2, ITGAL, SKP2, ABCC4, TFF1, TBC1D9B, RIN1, ADGRD1, FAM32A, MAT1A, TPM4, NELL2, PITX3, S100A14, ZNF273, SLC22A8, VOPP1, SLC16A9, AADAC, DRC10, RAB11FIP4, CD38, HMOX1, PLIN4, LYPD6, SLC2A3, PRMT6, NTSR1, AKAP12, SMOX, VWA5B2, ITGB4, SCEL, NR2F2, AKAP5, SLC5A9, TM4SF1, SERPINF2, DHX37, SLC7A7, APOA5, PERP, PHLDB2, PMAIP1, GOLGA2, CRYBG1, MED11, SFT2D2, WDR72, TFPI2, PPP1R14A, R3HCC1, DMD, STS, FOXN4, ZSWIM9, DPYSL3, HYAL4, EYS, ZBTB7A, ATP2B4, FAM151A, NCOA4, OAT, PAFAH1B2, THBD, GANAB, ANO9, GPRC5B, SETD7, OASL, PTK7, FOSB, CX3CL1, OR2I1, TGM3, FGL1, KIF1C, LTBR, FRMD3, NCCRP1, SYNGR2, CLDN14, LIAT1, LRRC4B, SULT2A1, PLXNC1, CA9, LIPA, ARG1, CUL2, NR4A2, PIK3R5, ANKRD37, IPMK, VAT1L, ARID3B, HERC5, HLA-DPA1, AK4, VAV3, CBX6, POLD4, SCARA5, C9orf78, TESC, NEB, EPO, H4C3, LGR6, GNG11, MICALL2, ZMAT3, VCAM1, PSTPIP2, TLE5, SLC1A6, ACVR1C, PKD2L1, LGI4, CGNL1, ANKRD1, SULF2, EXOC3L4, SUSD5, SGK2, APOL6, IGF2BP1, TNPO1, NUGGC, MAB21L4, TMC8, PARP10, CPLX2, ZNF664, CCDC9, NOLC1, RSPH1, FAM234B, F7, ZSWIM4, ALS2CL, PODXL2, H3C1, SORL1, PLSCR4, BICD2, GNG7, AREG, LBP, CUX2, RBP1, STMN1, MCAM, GCKR, H2BC17, RTKN2, AKR1B10, FSTL1, CT83, VCX3A, COL4A2, ARSL, DENND2C, PDZK1, TNFRSF9, RAB8B, MYEOV, CCND2, ALDH8A1, LOXL4, TBC1D10B, FRAT2, TRIM67, C1S, OCLN, TGFB1, SLC17A4, ADAMTS6, MSI1, MAFF, ZC3H12D, WDCP, JAML, LIPH, MAGEB2, SSTR2, IFIT1, ARL6IP1, UBD, NCOR2, LEAP2, BTBD7, CCDC74A, SHB, NPC1L1, ZEB2, TUFT1, H2BC11, UBE2W, S100A6, ARHGAP29, GDF15, CORO1A, IGSF9B, COL4A1, MAMSTR, EREG, GC, ASB9, APOA1, PSMB9, C6orf47, RAD23A, ZBTB12, DNMT3B, KLHL15, APOLD1, SPATA17, LAPTM5, SLC6A12, IL17RB, BDKRB2, CHST14, PGRMC1, ABCA1, LIN7C, KIF5C, STYXL1, PHEX, CCL14, MUC6, NOTUM, MYLK, OPN3, MRFAP1, KCNF1, SULT1C2, F13B, BMP6, SIDT1, MAGEC2, SARDH, CNGB1, HDAC11, CRLF2, PPM1N, ARMCX1, IER2, HABP4, POLR2D, ADPRHL1, AFAP1L2, MYO10, DRP2, GSTZ1, ALB, TINAGL1, PIPOX, NRP2, CPEB3, ITIH1, NAV1, ZG16, PGF, DDC, HEG1, IL1RN, SLC23A1, MAPK4, SAMTOR, TOR4A, EMC6, HCN2, GPC5, H3C12, RGL1, SLC25A18, POLR3B, NUDC, IL1RAP, USP18, BCL7B, ARHGAP23, KRT15, VCX, SLC38A5, SPEG, NIBAN1, KIF9, SECTM1, AASS, CD55, COX17, FAM13C, TSHZ1, SLC22A9, NR4A1, GAS7, MRPS34, ERLN, CSK, PRSS23, TCIM, CFAP251, HOXC10, CXCL1, DGCR6, CLIP4, IGFBP3, SLC26A1, WEE1, ZNF845, MAP1B, UBE2D4, PDGFRB, DUSP4, SERINC5, GABRE, IRAG1, SLC40A1, CRLF1, DEPDC1B, THBS1, HMGCS2, IGFBP2, HIC1, NINJ2, MSX2, PROC, CYP17A1, RADX, SACK1E, RAB17, LONP1, CDKN2B, LRIG1, TMC6, RGS19, CTXN1, CHDH, PTGR1, CRISP3, STRA6, PLA2G12B, VCX3B, NEURL3, SART1, MMP11, SMIM31, IER3, GPR137C, BAAT, FRMD4B, MUC5B, COL1A2, OGFR, PTAR1, DUSP9, DGKK, SOAT2, XRN2, SLC30A10, CCL16, SERPIND1, HOXC12, F12, H3C2, PRKAA1, PPP1R14B, LBH, GPRC5A, IFIT2

Column: 41467_2023_37542_MOESM15_ESM.xlsx-Fig_S1c-h-Unnamed_1
Genes (9): ZFP42, ASCL1, KLF4, POU5F1, IL1B, IL1R2, MYOD1, NANOG, LIN28A

Column: 41467_2023_37542_MOESM10_ESM.xlsx-Sheet1-Supplementary_Data_9_mRNA_detected_by_RIP_with_IGF2BP1_antibody_in_PLC-8024_cell_lysates
Caption: RIP-seq in PLC-8024 cells and identified 1481 genes as IGF2BP1 target transcripts (Supplementary Data. **9**)  Supplementary Data 9
Genes (1308): FBXW8, MANSC1, OSBPL9, CDKN3, PIK3C2B, PPARA, S100A11, RFX5, FOS, MAP3K9, DSE, HNRNPUL1, TPD52, GALNT10, TMEM248, PRRC2C, FAM8A1, HLF, ZCCHC14, MLLT10, GTF2A2, AGO1, ATN1, SH3GLB1, SLC71A2, HIC2, CAPN5, TSEN15, DCAF11, KMT2D, SNAP29, FOXN3, TXNDC12, PRKAR2A, TUSC2, DTX4, RAB11FIP5, PPP1R15B, RAF1, ZBTB4, MARCHF8, KRT10, MAP2K7, HIBADH, DIXDC1, RAB7A, DKK3, KLF13, CPSF7, C19orf12, CYREN, PPARD, LRRC8A, CACUL1, RNF214, ABL1, SPRY4, MOSPD3, SMIM13, WASF2, ZNF644, TRIM14, ZNF609, SERINC3, B4GALNT1, NSD3, TCTN1, RLF, PLAGL1, POMGNT2, RNF41, PLEKHG2, SMCR8, NUFIP2, COQ9, ANXA9, CDC42SE1, MMP24OS, ZFP64, TFG, GNAL, ARPIN, TGFB1, KIF3C, ZNF385A, SMURF1, HABP2, TP53INP1, SHC1, ZNF362, COA7, ISG20L2, NFATC3, TNS1, EIF1B, BLTP3A, C6orf89, BCL2L1, CHMP7, GSK3A, TCF20, PSD3, AP3S2, DMPK, NAA60, SOCS2, TRAM1, ONECUT1, LIN52, PHACTR2, BRD2, GNA13, SLC35A4, TMUB2, RBSN, MLXIP, NFYA, AMZ2, IL1R1, MET, ANKRD27, BRD4, MAPK6, SLC25A51, BLOC1S3, NPAS2, KCTD20, NBDY, ZBTB49, CDR2L, BRD10, RAB22A, C2orf68, WWC1, ELAPOR2, WNK1, EIF4G3, RBM24, RUMY2, BCL6, TAF6, SLC35E2B, EEF1AKMT3, MAPK3, FAM168A, MOB1A, ATG9A, ANKRD40, PPP1CC, ARFGEF2, TIMM10B, ENAH, RNF11, LRRC59, ZNF865, THPO, EXTL3, MEF2D, EEIG2, FLOT1, MEAF6, IL6R, ZFP36, DNAJC10, PRRT1B, TCTA, ZYX, C1QL1, CXCL16, IL13RA1, XPR1, TEAD2, FKBP1A, DAB2, GLCCI1, DCBLD2, MLF2, PHC3, FAM20B, ZNF468, CTBP2, FOXJ2, PPP1R18, HIVEP1, TFAP2A, PRR14, TMED7, RIPOR1, RAB6A, SRC, BMERB1, ETV6, ATP8B2, SCAMP4, SLC17A7, BCL9L, CCNT1, ATE1, CLIP2, HIPK1, UBE2D2, RITA1, MAX, RAB5C, GNPTAB, ZNF652, MEX3C, TPGS2, CCL15, TJAP1, VASH2, TMEM223, CIC, CDK16, FAM219A, SGPL1, MANBAL, RIMS3, IQSEC1, ORMDL1, SLC29A4, USF3, TGIF2, C1orf115, VPS26B, PTTG1IP, SIK2, NUDT3, WAC, TAB3, MORN4, SUMO2, STK35, PRDM4, VPS37B, MON1B, PEX19, SCRN1, SLC35D4, E2F4, VGLL4, TBL1X, ZNF140, NACA2, RIPK2, MCFD2, TM7SF2, SIPA1L3, GTF3A, TCF12, GLTP, NPRL3, EFNA2, BACH1, PLBD2, GALNT1, MLX, LIN54, CIB2, FOSB, GAS7, ZBED3, MAPK7, CIZ1, ATF6, SLC39A9, ABI2, FAM222B, NSD2, PRXL2A, WASF1, FBRSL1, NR4A3, POM121C, PDLIM1, PTPRM, PPP1R11, VPS54, VPS37C, SLC44A3, TRAM2, BRAF, LMBR1, ABAT, DENND1C, UBE3B, MEN1, FOXO1, ZDHHC20, MAP3K21, NLK, RNF139, ETV5, DRAM1, C2CD2, ANKS6, ZCCHC2, RBPMS2, SDC3, CALM3, BTF3L4, NRSN2, SLC25A23, LGR4, CDV3, HMBOX1, ZNF628, TEAD3, SLC35F2, APBB2, FOXP4, KCTD2, HINT3, FBRS, TFCP2, PHF1, BICRA, CREB3L3, ATXN1L, SERTAD3, HPS3, SIAH2, AURKA, HOXA1, CDON, NR4A2, TBC1D16, SMAGP, MXRA7, SNAP25, CFAP263, ZDHHC6, CRKL, MAN2A1, KLF11, ARHGEF11, SPRED2, CBX5, ZNF689, PACS1, ARHGDIB, BCL3, PCGF5, MTUS1, A4GALT, TSC22D2, WIPI1, SIN3A, ARRB2, ADAMTSL4, CCNYL1, KDM6B, FEM1B, ATG12, EPB41L1, CREBL2, PDK3, PTBP3, SELENON, PGRMC2, CLOCK, NR1D1, JMY, SLC25A44, TSPAN17, TRIB3, WDFY1, PNKD, YKT6, TMEM97, ARHGAP27, WASF3, MARK4, PDK2, FUT8, CRTC2, SEMA6A, ALAD, MIDEAS, DDAH1, SERPINA1, SLC22A23, RAB3D, CES2, ENTPD5, RPL39, PABPC1, XPNPEP3, ZDHHC7, KIAA1958, BICRAL, SHFL, NUTF2, YIPF1, CSGALNACT1, TMEM178B, SESTD1, SERPING1, HCN3, SLC25A43, CPNE3, ZNF160, MYO19, C6orf120, SHOC2, EGFR, TMEM41A, PTPN14, SSH3, LPCAT3, POGK, EP300, MARVELD2, POM121, SH3KBP1, DENND4B, JUNB, CTDSP2, REXO1, PPM1H, XPO7, ABHD13, SP3, DYM, SYT7, SAMD4B, SLC7A1, EIF2AK1, WIPF2, ASAP1, GLO1, PPTC7, UBE2J1, MED29, UBE2G1, LYSMD3, UBAP2, TBC1D22B, GNAZ, BTBD1, VEZF1, SLC20A2, ATP6V1E2, MAPK1, ZBTB22, TNFRSF1B, PRKD3, CAMTA2, SH3D19, PIP4K2A, ADM2, ATXN1, ATP11B, TMEM123, TMEM164, B4GALT7, MMD, PDE8A, ACTMAP, CPLX1, CRISP3, CPM, PDE6D, ELL2, BUD13, MAML3, S1PR2, ERLIN1, USP3, SLC6A8, BET1L, EIF1AD, NEK6, HMG20A, KLHDC2, UBXN2B, GPBP1, MEIOB, PRAF2, STPG1, ACER3, ADAM9, NREP, RSPRY1, PRKX, SENP1, TAB2, GLT8D1, METTL9, ELK1, NRAS, SPG21, PKP4, DDA1, DCLRE1B, VKORC1L1, FOXO4, C8orf88, TMEM131, EFCAB14, EI24, BCL7B, UBE2I, TIMM9, TOX3, GRINA, ERRFI1, ELOVL2, RANBP9, FAM131A, LARP1, ANKRD13A, POLR1D, OXA1L, BLTP2, SLAIN2, BMP2K, EMP2, RAP2C, STRADB, MFSD2A, CILK1, CCDC86, SKI, NDEL1, CNN2, ALG3, DENND1A, ZBTB38, WSCD1, CLCN6, SLC35D2, UBAP1, NFU1, FABP1, ALMS1, SOS1, ARL5B, NUAK1, CCNK, MBD5, SENP5, NDST1, SMPD4, TMEM184C, SH3GL1, NCOA6, ATP23, ZNF124, PLPPR2, FARP1, DIMT1, NXT2, CREB3L1, CBLL1, TBC1D25, DESI2, AK4, ARK2N, ASXL2, YTHDF3, KPNA6, CCSER2, FAM193B, SEC24A, MTMR2, BRK1, NLGN4X, MIDN, PSEN1, LPP, TNFRSF1A, LHFPL2, PRUNE1, ATF2, FAM222A, SLC35E1, MCUB, VEGFB, CITED2, MLXIPL, TNFAIP1, C1RL, SMIM10L1, VAMP7, DCP1B, CCNI, MEGF9, SMARCD1, CHRNB1, NOA1, BCL9, NT5DC2, OPN3, CDC42EP1, TOX4, UHMK1, FAM120A, KLF3, OPA3, LYRM1, MTRR, LYPD3, TTLL5, RBM12, CEP89, ZNF384, PRR36, GNG4, KCMF1, DNAJC4, SH3BGRL3, SCMH1, SLC25A39, HS2ST1, RHOQ, USPL1, NABP2, RNF38, BACE1, EMSY, LPCAT4, FAM120AOS, VPS37A, ANO6, RNF19A, ANKRD17, PTPN3, MBNL1, C5orf22, MED13, DUSP5, HMGA1, TSPAN9, KHNYN, TMEM167B, ZNF580, CHP1, PROSER1, POGZ, HACD2, SUMO3, PCBP1, TXNDC11, ABITRAM, TNRC6A, ADNP, PAPOLA, PROSER3, MAVS, OSGIN2, TLCD4, NAB1, MASP1, HIPK3, ZNF395, PPP2R5E, TLCD3A, RAB3B, SIGMAR1, PTP4A1, PER3, RARA, CRK, PIGT, ALKBH5, C2orf72, TRIB1, RFFL, NFAT5, ZMYM4, LRRC8B, TICAM1, ENPP1, RNF43, CNOT9, SCAF4, IFNGR2, BTG2, ARAF, REEP6, AIF1L, DPH3, LITAF, NDRG3, RAB14, MBNL2, C6orf136, SZRD1, RUBCN, RPS27, FBXO5, MAP3K11, MSL2, RAPH1, FAF2, TBL1XR1, CCDC6, STK40, PCYOX1, DMTN, PPARG, SLC25A42, COA1, LIN7A, TTL, SLC38A12, TMEM38A, PAK3, PCGF2, ZNF236, ZC3H12A, SPIN1, ADGRL2, RAB1B, DNAJC3, WSB2, SSH1, KANSL1, HEG1, IL6ST, WDR45B, CEACAM1, ESCO1, VSIG10, CD276, RNF44, ARHGAP21, ATF7, CDA, PAICS, TTLL4, VKORC1, KCTD15, ABHD15, DCAF16, MANEAL, PHF12, VTI1B, CHMP3, POLR3D, IGF1R, SENP2, NRBP2, UBE2E2, CDK18, STX2, PTPN12, ZNF664, MED9, RYBP, ABHD4, PCBD1, TIMM22, GNAQ, CARM1, CHD7, CABLES2, ERF, KDELR2, UBE2G2, CTDNEP1, SETD1B, NFE2L2, DAZAP2, GAS2L3, RMND5A, RUNX3, WASL, PEDS1, PARP6, TBC1D17, QSER1, ARID3B, RBPMS, ABLIM1, UBALD1, DERL1, STX16, SLC38A1, GOLPH3, RAP2A, PIAS3, KMT2E, GATAD1, SPSB1, MXD4, MASTL, ADIPOR1, PIERCE2, PLP2, ARF6, TM7SF3, SPIRE1, BAZ2A, MARF1, PITPNA, AGBL5, USP10, TMEM184B, AK3, SLC48A1, CCNY, TMEM183A, ZDHHC2, ATOSB, PEG10, CDK2AP1, NT5C3B, SSU72, GPX2, EIF5A2, GORASP2, TIMD4, MTSS2, TOB2, TJP1, WBP1L, STIM1, RPL41, CNOT4, ADNP2, BMAL2, SOCS7, ZDHHC3, BMPR2, RGP1, PGAP2, MBOAT7, AKIRIN1, UBE2R2, GSE1, TGIF1, ARL2BP, NGRN, CERS6, PROX1, MYPOP, BTBD7, DEDD2, TLK1, AMMECR1L, PPP2R5A, RNPS1, YPEL2, RC3H2, NME4, KDM6A, RPL28, SPATA2, ZFP36L1, GNA11, DYRK1A, RTL8A, RPL15, PLEKHB1, PER1, STIL, KLHL36, TTYH3, FAM135A, ZBTB2, CSNK2A2, GAREM1, ZNF592, ARID2, PPP1R9B, BTN3A2, RTL8C, TSKU, JMJD1C, ALG2, KCTD14, ARMC10, SMIM15, RNF130, LHPP, MAPK1IP1L, TPRG1L, POLR2J, SIRPA, ELK4, MYRF, ESRP2, TULP3, AGO2, KLF10, AGPAT1, ZBTB7A, BIRC3, PRR11, ATP13A3, NHSL3, CAPRIN1, MLEC, NRBF2, CBFA2T2, LATS2, SP2, GPR160, MECP2, TUG1, PABPC3, RBMS2, UBALD2, STX17, TAF9, UBE2D4, PAN3, RAB5B, NFIC, JUND, C22orf39, RHOG, MAP2K4, NR3C1, LCLAT1, GTSF1, FOXJ3, ZFP36L2, DDIAS, TMEM60, SLC39A6, TCEAL8, LRRC8D, NUP58, DUSP8, CEP295, PLAGL2, CENPO, THRA, ZDHHC16, NAA80, EGR1, TMEM143, PDPK1, BLTP1, TRIM29, ARMC1, RNF157, RRAGD, TEAD1, MED26, MPV17, PPP1R10, SORBS1, GPC6, CRTC3, TPCN1, MAP3K3, GAB2, MAN2B2, ZNF275, CORO2A, EPN1, LRP10, PPIL3, SNX3, MOB3A, ANKRD52, GLMP, MIEF1, SMG7, TNFAIP3, JPT2, ABHD17C, PRDM2, SNAI1, DAG1, GCNT2, EIF3L, CS, PTGS1, NPIPB5, GNG12, C14orf132, OTX1, CBL, NCOA3, LZTS3, FAM53C, SLC7A6, UBQLN1, LRFN3, POFUT3, SAR1B, ST3GAL1, INSL6, CTDSPL, C1orf198, UBAP2L, SEC24B, PATL1, TESK1, GTF3C2, GPX8, AAK1, MAML1, CRYAB, SP1, FNDC3B, SUZ12, ABHD2, ZMIZ2, RAD23B, XXYLT1, HNF1B, FBXW2, LSM12, INIP, HMGA2, VPS26C, CSNK2A1, RPS17, KREMEN1, ZFHX3, ARID3A, ESYT2, B4GALT3, MBD2, LMNB2, GNG5B, MAPKAP1, NIPSNAP2, SLC35H1, ZMIZ1, CAMK2N2, H6PD, GPR180, OAF, DR1, TLE2, R3HDM1, NTAN1, CNOT6, TMBIM1, RAB28, ZKSCAN1, B4GALT5, CAPNS1, ACVR1, TMEM254, MED14, ADGRD1, MSI1, PTPN18, GIT1, SPRING1, MAP4K5, C11orf24, EARS2, PUM2, PRKAB1, KMT2A, NLGN2, GPX3, PID1, XKR8, MAL2, ADCY9, PPDPF, ZNF496, IRS1, RUSC2, MED1, NKIRAS2, NECAP1, ZFAND3, AFF1, SBF2, NIPA2, RHNO1, CCDC92, SLC68A1, SREBF2, CEP192, NACC1, ARIH1, DVL3, RHBDD2, ARHGAP35, SETD1A, JOSD1, NUMBL, BAG4, LRRC58, KCNC3, DYNLL1, SLC36A1, LAMTOR3, RAB10, MIMS2, RARS2, MAST2, GLIS3, C5AR1, GPRIN3, FOXO3, ZNF121, ENTPD7, ZNF532, ELK3, HOXC10, ANAPC1, STARD7, SERINC2, SLC1A6, CCNJ, SLC2A4RG, SEC24D, PARM1, METTL16, TRIM26, FOXM1, SETD5, AGFG1, UBP1, NAA11, RREB1, SH3RF2, RAB8A, TAF5L, CDC42SE2, ERC1, MBD6, UVRAG, TNFRSF21, MED13L, PHF21A, VPS39, TULP4, RNF26, POPDC3, ABHD12, KIF3B, PCBP2, FOSL1, SLC10A3, SHISA5, FOXK2, UBQLN4, CERS2, PLCXD1, ENTREP3, RBFOX2, NETO2, UBE2Q1, R3HDM2, FAM171B, PRADC1, PPP2R5D, PIEZO2, CMIP, VSIG10L, MFAP3L, SH2B3, SEMA4G, SAV1, SMAP1, DCAF10, CACNB2, BRPF3, SLC15A1, SAMD8, PNO1, CNTN1, SLC35C1, PAQR5, BTN3A1, CEBPZOS, DCAKD, ATXN2, DMWD, RELA, SALL1, STX11, PURB, TMEM126B, CXXC5, AFF4, CHRAC1, DUSP16, SLC29A3, EIF2AK2, FAM168B, TCF3, ARID1A, CSNK1G1, SPEN, NPLOC4, PHETA1, ATG4A, ARNT, KLF4, PIP5K1A, PCED1B, ANKIB1, PIGS, XPO6, MTF1, YES1, USP30, KCTD13, SGMS1, KIAA1549, FGFRL1, F5, CCNG1, SLC16A2, ARHGAP32, SYNPO, VAMP2, EEIG1, ZNF473, ICMT, TMEM263, CD302, ATXN2L, SRRM2, GNG5, ZIC5, SUV39H1, MKNK2, YY1, IDS, DPM2, PXN, SPINDOC, ARHGAP17, PLEKHA1, SATB2, C6orf62, SDR39U1, SLC41A1, CCNJL, GLRX5, ZNF710, LDOC1, GRPEL2, KDELR1, HELZ, SETD7, SZT2, PI4K2A, MAP3K13, PDZD8, GNA12, HERPUD2, GOLGA7, USP31, TSC22D4, RXRA, TUBGCP4, ANKH, ERGIC1, BTBD2, KIAA1191, EEF2, PTPRA, MSL1, TP53INP2, SPATS2, MID1, KLF7, WWP1, UPK1A, PLPP5, RAB4A, SOX12, CHSY1, TRIQK, COX10, SLC35B3, YTHDF1, TFPI, RNF4, CPTP, SMAD5, HOXA3, AKT1S1, SLC31A1, INPP5A, STK16, PCNX1, ATMIN, ZNF621, SF3A2, TUBG2, SERTAD2, ATP6V0E2, RESF1, DRAM2, TMEM39A, TIMP2, POU2AF3, BAMBI, SAP130, TMED2, CHAMP1, NDC1, PANK3, HSPB8, AKT2, STXBP1, CYP2S1, RPS6KA3, KCTD3, XPOT
